Paper: PMC4636226 (part 17 of 18)
Source: Rummagene, which extracts columns of genes from supplementary tables. Genes are given as human symbols even where the study used another organism, and not in the table's order.

Column: pone.0141171.s004.xls-Genes_UP_mRNA-Unnamed_21
Genes (1648): AAGAB, AAMP, AARS1, ABCF2, ABHD14A, ABHD17A, ABI3, ABRACL, ABRAXAS1, ACAA2, ACADM, ACAT1, ACO2, ACOT8, ACP5, ACSL5, ACSS1, ACTN4, ACTR2, ACTR3, ACTR6, ADA, ADAR, ADD3, ADGRG1, ADISSP, ADSL, ADTRP, AGA, AGK, AGTRAP, AHCY, AHCYL1, AHSA1, AIDA, AIFM1, AK2, AKR1A1, AKR7A2, AKT1, ALDH18A1, ALDH9A1, ALDOA, ALG1, ALG3, ALG5, ALG8, ALOX5AP, ANAPC11, ANAPC16, ANAPC5, ANP32A, ANP32B, ANP32E, ANTKMT, ANXA2, ANXA4, ANXA5, ANXA6, AOAH, AP1S1, AP1S2, AP2B1, AP2M1, AP2S1, AP3S1, APEH, APMAP, APOBEC3C, APOBEC3G, APOL1, ARF3, ARL1, ARL2, ARL5A, ARL6IP5, ARL6IP6, ARLN, ARMC6, ARPC1B, ARPC2, ARPC3, ARPC4, ARPC5, ARPC5L, ARRDC3, ASAH1, ASCC1, ASH2L, ATF1, ATG3, ATIC, ATOX1, ATP1A1, ATP2B4, ATP5F1B, ATP5F1C, ATP5F1D, ATP5F1E, ATP5IF1, ATP5MC1, ATP5MC2, ATP5MC3, ATP5ME, ATP5MF, ATP5MJ, ATP5MK, ATP5PB, ATP5PD, ATP5PF, ATP5PO, ATP6AP2, ATP6V0B, ATP6V0E1, ATP6V0E2, ATP6V1D, ATP6V1F, ATPAF1, ATRAID, AURKAIP1, AZI2, AZU1, B3GNT2, B4GALT3, BABAM1, BABAM2, BACC1, BAG1, BANF1, BATF, BAX, BBLN, BCL2, BCL2L1, BCL2L12, BCL2L13, BEX3, BID, BIN1, BIN2, BLCAP, BLOC1S1, BLVRA, BOLA3, BORCS7, BORCS8, BRK1, BSG, BST2, BTN3A2, BZW2, C11orf68, C12orf75, C12orf76, C15orf40, C19orf12, C19orf25, C1GALT1, C1QBP, C1orf162, C22orf39, CA5B, CACYBP, CALCOCO2, CALHM6, CALM2, CALM3, CALR, CANX, CAP1, CAPG, CAPN1, CAPN2, CAPNS1, CAPZB, CARD16, CASP1, CASP4, CASP6, CASP7, CAT, CBFB, CBR1, CBX1, CBX3, CCDC107, CCDC124, CCDC167, CCDC32, CCDC85B, CCDC90B, CCNB1IP1, CCT3, CCT5, CCT6A, CCT7, CCT8, CD164, CD2, CD244, CD27, CD300A, CD320, CD38, CD3D, CD3E, CD3G, CD48, CD52, CD53, CD63, CD68, CD69, CD74, CD79B, CD81, CD8A, CD8B, CD8B2, CD96, CDC25B, CDC26, CDC37, CDC42, CDC42EP3, CDK2AP1, CDK2AP2, CDK4, CDKN1C, CDKN2D, CENPK, CENPX, CERKL, CERS2, CERS4, CFAP298, CFAP97, CFDP1, CFL1, CFLAR, CFP, CHCHD1, CHCHD10, CHCHD2, CHCHD3, CHCHD5, CHI3L2, CHID1, CHMP2A, CHMP4A, CHMP4B, CHMP5, CHP1, CHST12, CHST2, CHTF8, CIAO2A, CINP, CISH, CITED4, CKLF, CKS1B, CKS2, CLEC2B, CLIC3, CLN6, CLNS1A, CLPP, CLPTM1L, CLSTN3, CMC1, CMC2, CMPK2, CMSS1, CMTM3, CNDP2, CNIH1, CNN2, CNPY2, CNPY3, COA1, COA3, COA4, COA5, COA6, COA8, COASY, COG4, COMMD1, COMMD3, COMMD3-BMI1, COMMD4, COMMD7, COMMD8, COMT, COPB2, COPE, COPS5, COPS6, COPS9, COPZ1, COQ4, CORO1A, CORO1B, COTL1, COX11, COX14, COX16, COX17, COX5A, COX5B, COX6A1, COX6B1, COX6C, COX7A2, COX7A2L, COX7C, COX8A, COXFA4, CPNE3, CREB3, CREBL2, CRELD1, CRELD2, CRLS1, CRTAP, CSK, CSRP1, CST3, CST7, CSTB, CTBS, CTDNEP1, CTNNBL1, CTSC, CTSD, CTSG, CTSH, CTSS, CTSW, CTSZ, CUEDC2, CUX1, CWC27, CX3CR1, CXXC5, CYB561A3, CYB5A, CYB5B, CYB5R4, CYBA, CYBC1, CYC1, CYFIP2, CYP4V2, CYRIB, DACT1, DAD1, DARS1, DBI, DBNL, DCAF11, DCAF13, DCK, DCPS, DCTD, DCTN2, DCTN3, DCTPP1, DDOST, DDRGK1, DDT, DDX41, DDX60, DECR1, DEFA3, DEFA4, DEK, DEMA1, DENND2D, DENR, DERA, DEXI, DGUOK, DHFR, DHPS, DHRS4, DHRS4L2, DHRS7, DMAC1, DNAJB11, DNAJC1, DNAJC10, DNASE2, DNPH1, DOK2, DPH5, DPM2, DPM3, DPP3, DPP4, DPY30, DRAP1, DRC2, DRG1, DSTN, DTX3L, DTYMK, DUSP1, DUSP22, DUSP23, DUT, DYNC1I2, DYNLL1, DYNLRB1, EAF2, EBAG9, EBNA1BP2, EBPL, ECH1, ECHDC1, ECHS1, ECI1, EDEM2, EDF1, EEF1E1, EFCAB14, EFHD2, EGLN1, EID1, EIF2AK1, EIF2AK2, EIF2S1, EIF2S2, EIF2S3, EIF3H, EIF3I, EIF3J, EIF3K, EIF4E3, EIF4EBP2, EIF6, ELANE, ELAVL1, ELF4, ELOB, ELOF1, ELP5, ELP6, EMB, EMC4, ENO1, ENO3, ENSA, ENY2, EPRS1, EPSTI1, ERAP1, ERAP2, ERGIC1, ERGIC2, ERH, ERI3, ERP29, ERP44, ESYT1, ESYT2, ETFA, ETFB, ETHE1, EVI2B, EXOC5, EXOSC1, EXOSC5, FAABTP, FABP5, FAM120A, FAM13A, FAM162A, FAM174C, FAM204A, FAM89B, FARSA, FARSB, FBXL8, FBXO6, FBXW5, FCER1G, FCF1, FCGR3A, FCN1, FCRL3, FCRL6, FDFT1, FDPS, FERMT3, FGFBP2, FGFR1OP2, FGR, FH, FIBP, FKBP11, FKBP1A, FKBP2, FKBP3, FKBP5, FLI1, FLOT2, FOS, G6PC3, GABARAP, GABARAPL2, GADD45GIP1, GALM, GALNT2, GAPDH, GART, GATD3, GBP1, GBP2, GBP4, GBP5, GCH1, GDE1, GDI2, GEMIN7, GET3, GFER, GFUS, GGCT, GHDC, GHITM, GIMAP1, GIMAP2, GIMAP4, GIMAP6, GLIPR1, GLIPR2, GLMP, GLO1, GLOD4, GLRX, GLRX3, GLRX5, GLT8D1, GLTP, GLYR1, GMDS, GMFG, GMPR2, GNAI2, GNB1, GNB2, GNG2, GNG5, GNLY, GNPDA1, GNPTAB, GNS, GOT2, GPI, GPR160, GPR171, GPS1, GPX1, GPX7, GRHPR, GRK6, GRN, GRSF1, GSDMD, GSK3A, GSR, GSTK1, GSTO1, GSTP1, GTF3A, GTF3C6, GZMA, GZMB, GZMH, GZMK, GZMM, H1-0, H1-2, H2AC25, H2AZ1, H2AZ2, H2BC12, H3-3A, HACD4, HADH, HADHB, HAGH, HAT1, HAUS1, HAX1, HBA2, HBG2, HCFC1R1, HCK, HCLS1, HCST, HDAC1, HDAC2, HDDC2, HDDC3, HDGF, HDHD2, HDHD5, HELZ2, HENMT1, HERC3, HERC5, HERC6, HEXB, HIBADH, HIGD1A, HIGD2A, HIKESHI, HINT1, HINT2, HLA-DRB1, HLA-DRB5, HM13, HMG20B, HMGA1, HMGN1, HMGN2, HMGN4, HMOX1, HMOX2, HNRNPA2B1, HNRNPA3, HNRNPC, HNRNPH3, HNRNPM, HNRNPR, HOPX, HPF1, HPRT1, HPS3, HSD17B12, HSD17B4, HSP90B1, HSPA5, HSPA8, HSPB1, HSPD1, HSPE1, HTATIP2, HTATSF1, IAH1, IARS2, IBTK, ICAM2, ICE2, ICMT, IDH2, IER3IP1, IFI16, IFI27, IFI27L2, IFI30, IFI35, IFI44, IFI44L, IFI6, IFIH1, IFIT1, IFIT3, IFIT5, IFITM1, IFITM2, IFITM3, IFNGR2, IFT25, IFT52, IGBP1, IGLL5, IL10RB, IL12RB1, IL2RA, IL2RB, IL2RG, IL32, ILK, ILRUN, IMMP1L, IMPDH1, IMPDH2, ING4, IPO4, IQGAP1, IRF2, IRF7, ISG15, ISG20, ISOC2, ITGA4, ITGAM, ITGB1, ITGB1BP1, ITGB2, ITGB7, ITM2A, ITM2C, ITPA, ITPK1, JCHAIN, JKAMP, JOSD2, JPT1, JTB, KARS1, KDELR1, KDELR2, KDSR, KHDRBS1, KIAA0040, KIAA0930, KIAA2013, KLF10, KLF6, KLHDC3, KLRD1, KLRF1, KLRG1, KLRK1, KRCC1, KRTCAP2, KTI12, LAG3, LAMP2, LAMP3, LAMTOR1, LAMTOR2, LAP3, LARS1, LASP1, LBHD1, LCMT1, LCP1, LDHA, LDHB, LETMD1, LGALS1, LGALS3, LGALS3BP, LGALS9, LIME1, LIMS1, LIPA, LMAN1, LMAN2, LPAR6, LPCAT1, LPXN, LRP10, LRRC61, LSM1, LSM10, LSM12, LSM4, LSM5, LSM6, LSM7, LTA4H, LY6E, LY75, LYAR, LYPLA1, LYPLA2, LYRM1, LYRM4, LZIC, M6PR, MACROH2A1, MAD2L1, MAD2L2, MAGED2, MAGEF1, MAGOHB, MAL, MAN1A1, MAP2K2, MAPK1, MAPK9, MAPKAPK3, MARK2, MAT2B, MATK, MCM3, MCM4, MCM5, MCRIP1, MCTS1, MDFIC, MDH1, ME2, MEA1, MEAF6, MED25, METTL23, METTL5, MFF, MFHAS1, MFSD1, MGAT1, MGMT, MGST3, MICOS10, MICOS13, MIEN1, MIF, MITD1, MLEC, MNAT1, MOCS2, MPC2, MPDU1, MPG, MPHOSPH6, MPI, MPV17, MRPL1, MRPL11, MRPL12, MRPL14, MRPL15, MRPL18, MRPL21, MRPL23, MRPL24, MRPL28, MRPL34, MRPL36, MRPL37, MRPL40, MRPL43, MRPL48, MRPL51, MRPL52, MRPL53, MRPS11, MRPS12, MRPS15, MRPS18C, MRPS23, MRPS31, MRPS33, MRPS34, MRPS5, MRPS6, MS4A7, MSN, MSRB1, MT1F, MT1X, MT2A, MTCH2, MTHFD1, MTHFS, MTIF3, MTLN, MVP, MX1, MX2, MYB, MYC, MYCBP, MYD88, MYDGF, MYG1, MYL12A, MYL12B, MYL6, MYL6B, MYO1F, MYO1G, MZB1, NAA38, NABP2, NADK, NAPA, NARF, NASP, NAXE, NBDY, NBR1, NCAPD2, NCKAP1L, NDRG3, NDUFA1, NDUFA10, NDUFA11, NDUFA12, NDUFA13, NDUFA2, NDUFA7, NDUFA8, NDUFA9, NDUFAB1, NDUFAF2, NDUFAF3, NDUFAF8, NDUFB1, NDUFB10, NDUFB2, NDUFB3, NDUFB4, NDUFB5, NDUFB6, NDUFB7, NDUFB8, NDUFB9, NDUFC2, NDUFS4, NDUFS5, NDUFS6, NDUFS7, NDUFS8, NEDD8, NEK7, NELFB, NGLY1, NHEJ1, NHERF1, NHP2, NICOL1, NIPSNAP1, NIT2, NKG7, NME1, NME1-NME2, NME2, NME4, NMI, NMRAL1, NNT, NOP10, NPC2, NPDC1, NPM1, NPM3, NPTN, NQO2, NRDC, NSA2, NSFL1C, NSMCE1, NT5C, NT5C3A, NT5DC1, NTAN1, NTPCR, NUB1, NUCB1, NUCB2, NUDC, NUDCD2, NUDT1, NUDT2, NUDT22, NUDT5, NUP42, NUTF2, OARD1, OAS1, OAS2, OAS3, OASL, OAZ1, OAZ2, OCIAD1, OCIAD2, OGDH, OLA1, OMA1, OPTN, ORC3, ORC4, ORMDL2, OS9, OST4, OSTC, OSTF1, OSTM1, OXA1L, OXCT1, P2RX5, P4HB, PA2G4, PAFAH1B3, PAICS, PAK2, PANK2, PAPSS1, PARK7, PARN, PARP1, PARP12, PARP16, PARP4, PARP9, PARVB, PATL2, PCBP1, PCED1B, PCGF5, PCID2, PCK2, PCMT1, PCNA, PCNP, PDAP1, PDCD10, PDCD2, PDCD5, PDCD6, PDE6D, PDHA1, PDIA3, PDIA4, PDIA6, PDLIM1, PDLIM2, PDS5A, PDXK, PEA15, PEBP1, PEF1, PEPD, PFDN1, PFDN4, PFKP, PFN1, PGAM1, PGAM5, PGD, PGLS, PHB1, PHF11, PHPT1, PI4K2B, PIGK, PIGP, PIGY, PIK3AP1, PIM1, PIN1, PIP4K2A, PITPNA, PITPNB, PKM, PLAAT4, PLAC8, PLEK, PLEKHF2, PLEKHJ1, PLGRKT, PLPBP, PLPP5, PLSCR1, PLSCR3, PMAIP1, PMVK, PNKD, PNP, POC1B, POLD2, POLD4, POLE4, POLR1D, POLR2E, POLR2F, POLR2G, POLR2H, POLR2L, POMP, POP5, PPA1, PPA2, PPIA, PPIB, PPID, PPIE, PPIH, PPIL3, PPM1G, PPP1CA, PPP1CC, PPP1R14B, PPP1R7, PPP2CB, PPP2R5D, PPP3CB, PPP4C, PPT1, PRAF2, PRCP, PRDM1, PRDX1, PRDX2, PRDX3, PRDX4, PRDX5, PRDX6, PREB, PRELID1, PRF1, PRKACA, PRKAG1, PRMT1, PRMT2, PRMT5, PRPS2, PRPSAP1, PRR13, PRR5, PRR5L, PRSS23, PSAP, PSENEN, PSMA2, PSMA3, PSMA4, PSMA5, PSMA6, PSMA7, PSMB1, PSMB10, PSMB2, PSMB6, PSMC4, PSMC5, PSMD1, PSMD10, PSMD13, PSMD14, PSMD2, PSMD4, PSMD8, PSMD9, PSME1, PSME2, PSME3IP1, PSMF1, PSMG1, PSMG4, PTDSS1, PTEN, PTGER2, PTGES2, PTGR3, PTMS, PTP4A2, PTPA, PTPMT1, PTPN18, PTPN2, PTPN22, PTPN9, PTPRC, PTPRCAP, PTRHD1, PTTG1, PYCARD, PYCR2, PYHIN1, QDPR, RAB10, RAB11A, RAB27A, RAB29, RAB37, RAB4B, RAB5B, RAB7A, RAC2, RAD51C, RALB, RALBP1, RALY, RAN, RANBP1, RANGRF, RAP1A, RB1, RBBP7, RBCK1, RBIS, RBX1, RCC1, RDH11, RECQL, REEP5, REPIN1, RER1, REXO2, RFC4, RFXANK, RGS19, RGS3, RHOA, RHOB, RHOC, RHOT1, RIGI, RINL, RNASEH2B, RNASEH2C, RNASEK, RNF167, RNF181, RNF187, RNF31, RNPEP, ROMO1, RPA1, RPA2, RPA3, RPAP3, RPIA, RPL12, RPL17, RPL22L1, RPL23, RPL23A, RPL26, RPL26L1, RPL27, RPL28, RPL36AL, RPL38, RPL39, RPN1, RPN2, RPP25L, RPS10-NUDT3, RPS15, RPS15A, RPS21, RPS24, RPS27L, RPS6KA1, RPS6KA4, RPUSD3, RRAGC, RRAS, RRM2, RSAD1, RSAD2, RSU1, RTCB, RTF2, RTN3, RTRAF, RUVBL1, RUVBL2, RWDD1, RWDD4, S100A10, S100A11, S100A4, S100A6, SAE1, SAMD3, SAMD9, SAMD9L, SAMHD1, SAMM50, SARNP, SCAMP2, SCP2, SDF2L1, SDF4, SDHAF3, SDHC, SDHD, SEC11A, SEC11C, SEC13, SEC31A, SEC61A1, SEC61B, SEC61G, SEL1L3, SELENOF, SELENOH, SELENOS, SELL, SELPLG, SEM1, SEPTIN2, SEPTIN6, SEPTIN7, SERF2, SERGEF, SERPINA1, SERPINB1, SERPINB6, SET, SETD3, SF3A3, SF3B6, SFT2D1, SH3BGRL, SH3BGRL3, SH3BP1, SH3BP5, SHFL, SHISA5, SHMT2, SIGMAR1, SIRPG, SIRT2, SIT1, SKA2, SKIC8, SKP1, SLA2, SLAIN2, SLAMF6, SLAMF7, SLC25A11, SLC25A20, SLC25A46, SLC25A5, SLC35A4, SLC35B2, SLC35D2, SLC38A10, SLC39A1, SLC39A3, SLC39A8, SLC40A1, SLC46A3, SLC50A1, SLC66A3, SLX9, SMARCB1, SMIM11, SMIM20, SMIM29, SMIM30, SMS, SNAP23, SNAP29, SNAPIN, SND1, SNF8, SNRNP25, SNRPC, SNRPD2, SNRPD3, SNRPE, SNRPF, SNRPN, SNURF, SNX1, SNX15, SNX17, SNX3, SNX32, SNX5, SNX6, SOCS2, SOD1, SP100, SP110, SP140, SPAG7, SPATS2L, SPCS1, SPCS2, SPG21, SPI1, SPN, SPON2, SQOR, SREBF2, SRF, SRI, SRM, SRP14, SSBP1, SSBP4, SSNA1, SSR1, SSR2, SSR3, SSRP1, SSU72, ST6GAL1, STAMBP, STARD3NL, STAT1, STAT2, STIP1, STK16, STMN1, STMP1, STN1, STOM, STOML2, STRADB, STT3A, STUB1, STX10, STX8, SUB1, SUCLG1, SUCLG2, SUGT1, SUMO2, SUPT20H, SUPT4H1, SUZ12, SVBP, SYNGR2, SYTL3, TADA3, TAF10, TAF12, TAGLN2, TALDO1, TAPBPL, TARS1, TATDN1, TAX1BP3, TBC1D1, TBCA, TBCB, TBX21, TCEA1, TCEA3, TCEAL8, TCL1A, TCTA, TESC, TEX264, TFDP1, THAP4, THEMIS, THOC3, THOC6, THOC7, THYN1, TIGIT, TIMM13, TIMM8B, TIMMDC1, TIMP1, TKFC, TLN1, TM2D1, TM7SF3, TMBIM4, TMBIM6, TMCO1, TMED10, TMED2, TMED3, TMED9, TMEM101, TMEM106C, TMEM123, TMEM126B, TMEM141, TMEM147, TMEM14B, TMEM14C, TMEM160, TMEM18, TMEM205, TMEM208, TMEM218, TMEM230, TMEM250, TMEM256, TMEM258, TMEM35B, TMEM42, TMEM59, TMOD3, TMSB10, TMX1, TMX2, TNFSF10, TNFSF12, TOB1, TOMM5, TOMM6, TOR1A, TOR2A, TOR3A, TPD52, TPD52L2, TPM3, TPP1, TPRKB, TPST2, TRADD, TRAFD1, TRAK2, TRAM1, TRANK1, TRAPPC1, TRAPPC3, TRAPPC5, TRAPPC6A, TREX1, TRIM14, TRIM22, TRIM25, TRIM35, TRIM69, TRMT112, TRPV2, TSC22D4, TSEN15, TSLIG1, TSPAN17, TSPAN31, TSR3, TSTD1, TTC1, TTC38, TUBA1B, TWF2, TXN, TXN2, TXNDC12, TXNDC15, TXNDC17, TXNDC5, TXNL1, TXNL4A, TXNRD1, TYMP, TYROBP, TZMP1, UAP1, UBA2, UBA3, UBA5, UBB, UBE2D2, UBE2E1, UBE2J1, UBE2K, UBE2L3, UBE2L6, UBE2M, UBE2V1, UBE2V2, UBL5, UBL7, UBQLN2, UBR7, UBXN1, UCHL3, UCHL5, UCP2, UFC1, UFD1, UGCG, UGP2, UNC45A, UNC50, UNC93B1, UPP1, UQCC2, UQCR10, UQCR11, UQCRB, UQCRC1, UQCRC2, UQCRFS1, UQCRH, UQCRQ, URM1, UROD, USB1, USO1, USP18, VAMP4, VAMP5, VAMP8, VASP, VAT1, VDAC1, VDAC2, VDAC3, VIM, VKORC1, VMP1, VNN2, VPS26B, VPS26C, VPS35, VPS35L, VPS36, VPS72, VRK3, VSIR, VTI1B, WARS1, WASHC3, WBP1L, WDR1, WDR54, WDR77, WDR83OS, WRNIP1, XAF1, XBP1, XPOT, XRCC1, XRCC5, XTBD1, YARS1, YBX1, YBX3, YIF1A, YIF1B, YIPF1, YWHAE, YWHAH, YWHAQ, ZBED11, ZBP1, ZCRB1, ZDHHC2, ZDHHC3, ZFAND1, ZMAT5, ZNF277, ZNF512, ZNF524, ZNF581, ZNF585A, ZNF664, ZNF688, ZNHIT1, ZSWIM7, ZYX

Column: pone.0141171.s004.xls-Genes_UP_mRNA-Unnamed_22
Genes (556): ABCF2, ABI3, ACAA2, ACADM, ACAT1, ACSL5, ACTR3, ADA, ADAP1, ADGRG1, AHCY, AHSA1, ANAPC16, ANXA2, ANXA4, ANXA5, ANXA6, AOAH, AP1S1, AP1S2, AP2B1, AP2S1, APMAP, APOBEC3C, APOBEC3G, ARF3, ARL2, ARL6IP5, ARL6IP6, ARMC6, ARPC1B, ARPC3, ARPC4, ARPC5, ARRDC3, ASAH1, ATOX1, ATP2B4, ATP5MF, ATP5MK, ATP5PF, ATP6AP2, ATP6V0E1, ATP6V0E2, ATP6V1D, ATPAF1, AZU1, BANF1, BATF, BCL2, BCL2L1, BID, BIN2, BORCS7, BRK1, BST2, BZW2, C12orf75, C19orf12, C1orf162, CA5B, CALCOCO2, CALHM6, CANX, CAP1, CAPG, CAPN2, CARD16, CASP1, CASP4, CAT, CBFB, CBX1, CCDC167, CCT3, CCT5, CD244, CD300A, CD320, CD38, CD3D, CD3G, CD48, CD53, CD63, CD68, CD79B, CD8A, CD8B, CDC42EP3, CDK2AP1, CDK4, CDK6, CDKN1C, CERS2, CFAP97, CFDP1, CFL1, CFP, CHMP5, CHP1, CHST12, CIAO2A, CISH, CLEC2B, CLIC3, CLSTN3, CMPK2, COMMD8, COMT, COTL1, COX5A, CSF1R, CST3, CST7, CSTB, CTSC, CTSD, CTSG, CTSH, CTSS, CTSW, CTSZ, CUX1, CX3CR1, CYB5A, CYP4V2, DACT1, DAD1, DARS1, DCTPP1, DDX60, DEFA3, DEFA4, DENR, DHRS7, DMAC1, DNAJC10, DNASE2, DNLZ, DPP4, DTX3L, DUSP23, DYNLL1, EAF2, ECHS1, EFHD2, EIF2AK2, EIF4E3, ELANE, ELF4, ENO1, EPSTI1, ERAP2, ETFA, ETHE1, FABP5, FCER1G, FCGR3A, FCGR3B, FCN1, FCRL3, FCRL6, FDPS, FGFBP2, FGR, FIBP, FKBP1A, FKBP5, FLI1, FOXN2, GABARAP, GAPDH, GBP1, GBP4, GDI2, GET3, GGCT, GLIPR2, GLRX, GMPR2, GNG5, GNLY, GNPDA1, GNPTAB, GNS, GPI, GPR160, GRN, GSTO1, GTF3A, GTF3C6, GZMA, GZMB, GZMH, H1-0, H2BC12, HACD4, HADHA, HAUS1, HBA1, HBA2, HBB, HCK, HCST, HDDC2, HELZ2, HERC5, HERC6, HEXB, HIGD1A, HIKESHI, HINT2, HLA-B, HLA-C, HMGN4, HMOX1, HOPX, HPRT1, HSD17B4, HSPA8, HTATIP2, IARS2, ICMT, IDH2, IER3IP1, IFI16, IFI27, IFI27L2, IFI30, IFI35, IFI44, IFI44L, IFI6, IFIH1, IFIT1, IFIT3, IFIT5, IFITM1, IFITM2, IFITM3, IGBP1, IL12RB1, IL2RA, IL2RG, ILK, IQGAP1, IRF2, ISG15, ISOC2, ITGAM, ITGB1BP1, ITGB2, ITGB7, ITPA, JCHAIN, JPT1, KIAA0930, KIAA2013, KLRD1, KLRG1, KLRK1, KRCC1, KRT1, LAG3, LAMP2, LAMP3, LAMTOR2, LARS1, LCP1, LGALS1, LGALS3BP, LGALS9, LIMS1, LIPA, LPCAT1, LPIN2, LPXN, LTA4H, LY6E, LY75, LYPLA1, LYRM1, LYZ, M6PR, MAN1A1, MAPKAPK3, MARK2, MATK, MCM3, MCTS1, MDFIC, ME2, MEA1, METTL5, MFHAS1, MFSD1, MNAT1, MPO, MRPL11, MRPL24, MRPL48, MRPL51, MRPS11, MSN, MSRB1, MT1F, MT1X, MT2A, MX1, MYB, MYCBP, MYL12A, MYL6, NABP2, NCAPD2, NCKAP1L, NDUFA12, NDUFA8, NDUFB1, NDUFB3, NDUFB5, NEDD8, NKG7, NME1, NME1-NME2, NME2, NME4, NMRK1, NNT, NPC2, NPDC1, NPTN, NT5C3A, NTPCR, NUCB2, NUDT5, NUTF2, OAS1, OAS2, OAS3, OSTC, OSTF1, OSTM1, OXCT1, PA2G4, PARP1, PARP9, PARVB, PCED1B, PCMT1, PDCD2, PDE6D, PDIA4, PDIA6, PEA15, PFDN4, PFN1, PGAM1, PGD, PHB1, PIK3AP1, PIM1, PITPNA, PLAAT4, PLAC8, PLEK, PLEKHF2, PLEKHJ1, PLGRKT, PLSCR1, PMVK, PNKD, PNP, POC1B, PPA1, PPIA, PPP1CA, PPP1R14B, PRAF2, PRCP, PRDM1, PRDX1, PRDX3, PRDX4, PRF1, PRKACA, PRMT5, PRPS2, PRPSAP1, PRR13, PRR5, PRR5L, PRSS23, PRTN3, PSAP, PSENEN, PSMA5, PSMA6, PSMC5, PSMD4, PSME1, PSME2, PTEN, PTGER2, PTMS, PTP4A2, PTPA, PTPN12, PTPN18, PTPN9, PYCARD, RAB27A, RAC2, RALB, RDH11, RGS19, RGS3, RHOB, RHOC, RNASEH2B, RNPEP, RPA1, RPL21, RPL23A, RPS17, RPS6KA1, RPUSD3, RRAS, RRM2, RSAD2, RTN3, S100A11, S100A4, S100A6, S100A8, S100A9, S100B, SAE1, SAMD3, SAMD9, SAMD9L, SCP2, SDHAF3, SEC11A, SEC11C, SELENON, SERPINA1, SERPINB1, SERPINB6, SETD3, SH3BGRL, SH3BGRL3, SH3BP1, SHISA5, SHMT2, SIGMAR1, SKA2, SLAMF6, SLAMF7, SLC25A20, SLC25A37, SLC25A46, SLC35A4, SLC35D2, SLC40A1, SLC66A3, SMIM20, SMIM29, SMIM30, SMS, SNAP23, SNX15, SNX32, SP110, SP140, SPATS2L, SPI1, SPN, SPON2, SQOR, SRM, STARD3NL, STAT1, STMN1, STOM, STRADB, STX8, SUCLG1, SYTL3, TAF12, TALDO1, TBCA, TBX21, TCEA1, TCEAL8, TCTA, TESC, TFDP1, THEMIS, THOC7, TIGIT, TIMMDC1, TLN1, TM7SF3, TMED3, TMEM101, TMEM106C, TMEM123, TMEM126B, TMEM141, TMEM35B, TNFSF10, TNFSF12, TOR3A, TPM3, TPP1, TPST2, TRANK1, TRAPPC1, TREX1, TRIM22, TRIM69, TSPAN17, TSPAN31, TTC38, TXN, TXN2, TXNDC5, TYMP, TYROBP, UBA3, UBE2L6, UBL7, UFC1, UGCG, UGP2, UQCC2, UQCRH, USB1, USP18, VAMP5, VAMP8, VASP, VAT1, VNN2, WARS1, WASHC3, WBP1L, XAF1, XRCC5, YBX3, YIF1B, YWHAH, YWHAQ, ZYX

Column: pone.0141171.s004.xls-Genes_UP_mRNA-Unnamed_23
Genes (1407): AAGAB, AARS1, ABCF2, ABHD14A, ABHD17A, ABI3, ABRACL, ACAA2, ACADM, ACAT1, ACOT8, ACP5, ACSL5, ACSS1, ACTN4, ACTR2, ACTR3, ADA, ADAR, ADD3, ADGRG1, ADISSP, ADTRP, AGK, AGTRAP, AHCY, AHCYL1, AHSA1, AIDA, AIFM1, AK2, AKR1A1, AKT1, ALDH18A1, ALDH9A1, ALDOA, ALG1, ALG3, ALG5, ALG8, ALOX5AP, ANAPC11, ANAPC16, ANAPC5, ANP32A, ANTKMT, ANXA2, ANXA4, ANXA5, ANXA6, AOAH, AP1S1, AP1S2, AP2B1, AP2M1, AP2S1, AP3S1, APEH, APMAP, APOBEC3C, APOBEC3G, APOL1, APOL2, ARF3, ARL2, ARL5A, ARL6IP5, ARL6IP6, ARLN, ARMC6, ARPC1B, ARPC2, ARPC3, ARPC4, ARPC5, ARPC5L, ASAH1, ATG3, ATIC, ATOX1, ATP1A1, ATP2B4, ATP5F1B, ATP5F1C, ATP5F1D, ATP5F1E, ATP5MC1, ATP5MC2, ATP5MC3, ATP5ME, ATP5MF, ATP5MK, ATP5PB, ATP5PD, ATP5PF, ATP6AP2, ATP6V0E1, ATP6V0E2, ATP6V1D, ATP6V1F, ATPAF1, AZI2, AZU1, B3GNT2, B4GALT3, BABAM1, BACC1, BAG1, BANF1, BATF, BCL2, BCL2L1, BCL2L12, BCL2L13, BEX3, BID, BIN1, BIN2, BLOC1S1, BLVRA, BOLA3, BORCS7, BRK1, BSG, BST2, BTN3A2, BZW2, C12orf75, C12orf76, C19orf12, C19orf25, C1GALT1, C1QBP, C1orf162, C22orf39, CACYBP, CALCOCO2, CALHM6, CALM3, CALR, CANX, CAP1, CAPG, CAPN1, CAPN2, CAPNS1, CARD16, CASP1, CASP4, CASP6, CASP7, CAT, CBFB, CBR1, CBX1, CCDC107, CCDC167, CCDC32, CCDC85B, CCDC90B, CCNB1IP1, CCT3, CCT5, CCT6A, CCT7, CCT8, CD164, CD2, CD244, CD27, CD300A, CD320, CD38, CD3D, CD3E, CD3G, CD48, CD52, CD53, CD63, CD68, CD79B, CD81, CD8A, CD8B, CD8B2, CDC25B, CDC26, CDC37, CDC42EP3, CDK2AP1, CDK2AP2, CDK4, CDKN1C, CENPX, CERKL, CERS2, CERS4, CFAP298, CFAP97, CFDP1, CFL1, CFLAR, CFP, CHCHD1, CHCHD10, CHCHD2, CHCHD3, CHCHD5, CHI3L2, CHMP2A, CHMP4A, CHMP5, CHP1, CHST12, CHST2, CHTF8, CIAO2A, CISH, CITED4, CKLF, CKS1B, CKS2, CLEC2B, CLIC3, CLN6, CLNS1A, CLPP, CLPTM1L, CLSTN3, CMC1, CMC2, CMPK2, CMSS1, CMTM3, CNDP2, CNIH1, CNN2, CNPY2, CNPY3, COA3, COA4, COA5, COA6, COA8, COASY, COG4, COMMD3, COMMD3-BMI1, COMMD4, COMMD8, COMT, COPB2, COPE, COPS5, COPS6, COPS9, COPZ1, COQ4, CORO1A, CORO1B, COTL1, COX11, COX14, COX16, COX5A, COX5B, COX6A1, COX6B1, COX6C, COX7A2L, COX7C, COX8A, COXFA4, CPNE3, CREB3, CREBL2, CRELD1, CRELD2, CRLS1, CSF1R, CSK, CSRP1, CST3, CST7, CSTB, CTBS, CTNNBL1, CTSC, CTSD, CTSG, CTSH, CTSS, CTSW, CTSZ, CUEDC2, CUX1, CWC27, CX3CR1, CXXC5, CYB561A3, CYB5A, CYB5B, CYB5R4, CYBA, CYBC1, CYC1, CYP4V2, CYRIB, DACT1, DAD1, DARS1, DBI, DBNL, DCAF11, DCAF13, DCK, DCPS, DCTD, DCTN2, DCTN3, DCTPP1, DDOST, DDT, DDX41, DDX60, DDX60L, DECR1, DEFA3, DEFA4, DEK, DEMA1, DENND2D, DENR, DERA, DEXI, DGUOK, DHFR, DHPS, DHRS4, DHRS7, DMAC1, DNAJB11, DNAJC1, DNAJC10, DNASE2, DNPH1, DOK2, DPH5, DPM2, DPP3, DPP4, DPY30, DRAP1, DRC2, DSTN, DTX3L, DTYMK, DUSP1, DUSP23, DUT, DYNC1I2, DYNLL1, DYNLRB1, EAF2, EBNA1BP2, EBPL, ECH1, ECHDC1, ECHS1, ECI1, EDF1, EEF1E1, EFCAB14, EFHD2, EIF2AK2, EIF2S1, EIF2S2, EIF2S3, EIF3I, EIF3J, EIF4E3, EIF4EBP2, ELANE, ELF4, ELOB, ELP6, EMC4, ENO1, ENO3, ENSA, ENY2, EPRS1, EPSTI1, ERAP1, ERAP2, ERGIC2, ERH, ERP29, ERP44, ETFA, ETFB, EVI2B, EXOSC1, EXOSC5, FABP5, FAM120A, FAM13A, FAM162A, FAM174C, FAM204A, FAM89B, FARSA, FARSB, FBXL8, FBXO6, FBXW5, FCER1G, FCGR3A, FCN1, FCRL3, FCRL6, FDFT1, FDPS, FERMT3, FGFBP2, FGFR1OP2, FGR, FH, FIBP, FKBP11, FKBP1A, FKBP2, FKBP3, FLI1, FOS, GABARAP, GALM, GALNT2, GAPDH, GART, GATD3, GBP1, GBP2, GBP4, GBP5, GCH1, GDE1, GDI2, GEMIN7, GET3, GFER, GFUS, GGCT, GHDC, GHITM, GIMAP1, GIMAP2, GIMAP4, GIMAP6, GLIPR2, GLMP, GLRX, GLRX3, GLRX5, GLYR1, GMDS, GMFG, GMPR2, GNAI2, GNB2, GNG2, GNG5, GNLY, GNPDA1, GNPTAB, GNS, GOT2, GPI, GPR160, GPR171, GPS1, GPX1, GRHPR, GRN, GSDMD, GSK3A, GSR, GSTK1, GSTO1, GSTP1, GTF3A, GTF3C6, GZMA, GZMB, GZMH, GZMK, GZMM, H1-0, H1-2, H2AC25, H2AZ1, H2BC12, HACD4, HADH, HADHB, HAGH, HAUS1, HBA2, HBG2, HCFC1R1, HCK, HCLS1, HCST, HDDC2, HDDC3, HDHD2, HDHD5, HELZ2, HENMT1, HERC5, HERC6, HEXB, HIGD1A, HIGD2A, HIKESHI, HINT2, HLA-DRB1, HLA-DRB5, HM13, HMGA1, HMGN2, HMGN4, HMOX1, HMOX2, HNRNPA2B1, HNRNPA3, HNRNPH3, HNRNPR, HOPX, HPF1, HPRT1, HPS3, HSD17B12, HSD17B4, HSP90B1, HSPA8, HSPD1, HTATIP2, HTATSF1, IARS2, IBTK, ICAM2, ICE2, ICMT, IDH2, IER3IP1, IFI16, IFI27, IFI27L2, IFI30, IFI35, IFI44, IFI44L, IFI6, IFIH1, IFIT1, IFIT3, IFIT5, IFITM1, IFITM2, IFITM3, IFNGR2, IFT25, IGBP1, IGLL5, IL10RB, IL12RB1, IL2RA, IL2RB, IL2RG, IL32, ILK, ILRUN, IMMP1L, IMPDH1, IMPDH2, ING4, IPO4, IQGAP1, IRF2, IRF7, ISG15, ISG20, ISOC2, ITGA4, ITGAM, ITGB1, ITGB1BP1, ITGB2, ITGB7, ITM2C, ITPA, JCHAIN, JKAMP, JPT1, JTB, KARS1, KDELR1, KDELR2, KIAA0040, KIAA0930, KIAA2013, KLF10, KLF6, KLHDC3, KLRD1, KLRF1, KLRG1, KLRK1, KRCC1, KRTCAP2, LAG3, LAMP2, LAMP3, LAMTOR1, LAMTOR2, LAP3, LARS1, LASP1, LBHD1, LCMT1, LCP1, LDHA, LETMD1, LGALS1, LGALS3, LGALS3BP, LGALS9, LIMS1, LIPA, LMAN1, LMAN2, LPAR6, LPCAT1, LPXN, LRP10, LRRC61, LSM1, LSM10, LSM12, LSM4, LSM5, LTA4H, LY6E, LY75, LYPLA1, LYPLA2, LYRM1, LYRM4, LZIC, M6PR, MACROH2A1, MAD2L1, MAL, MAN1A1, MAPK1, MAPK9, MAPKAPK3, MARK2, MAT2B, MATK, MCM3, MCM4, MCM5, MCTS1, MDFIC, MDH1, ME2, MEA1, MED25, METTL5, MFF, MFHAS1, MFSD1, MGMT, MGST3, MICOS10, MICOS13, MIEN1, MIF, MITD1, MLEC, MNAT1, MPC2, MPDU1, MPG, MPHOSPH6, MPI, MPV17, MRPL1, MRPL11, MRPL12, MRPL14, MRPL15, MRPL18, MRPL21, MRPL23, MRPL24, MRPL28, MRPL34, MRPL36, MRPL37, MRPL40, MRPL48, MRPL51, MRPL52, MRPS11, MRPS15, MRPS18C, MRPS31, MRPS33, MRPS34, MRPS6, MS4A7, MSN, MSRB1, MT1F, MT1X, MT2A, MTCH2, MTHFD1, MTLN, MVP, MX1, MX2, MYB, MYCBP, MYD88, MYDGF, MYL12A, MYL12B, MYL6, MYL6B, MYO1F, MZB1, NAA38, NABP2, NADK, NAPA, NARF, NASP, NAXE, NBDY, NCAPD2, NCKAP1L, NDRG3, NDUFA1, NDUFA10, NDUFA11, NDUFA12, NDUFA13, NDUFA2, NDUFA7, NDUFA8, NDUFAB1, NDUFAF2, NDUFAF3, NDUFB1, NDUFB10, NDUFB2, NDUFB3, NDUFB5, NDUFB6, NDUFB7, NDUFB8, NDUFB9, NDUFS4, NDUFS6, NDUFS7, NDUFS8, NEDD8, NEK7, NELFB, NGLY1, NHERF1, NHP2, NICOL1, NIPSNAP1, NIT2, NKG7, NME1, NME1-NME2, NME2, NMI, NMRAL1, NNT, NOP10, NPC2, NPDC1, NPM3, NPTN, NQO2, NRDC, NSFL1C, NSMCE1, NT5C, NT5C3A, NT5DC1, NTPCR, NUB1, NUCB1, NUCB2, NUDT1, NUDT2, NUDT22, NUDT5, NUP42, NUTF2, OAS1, OAS2, OAS3, OASL, OAZ1, OAZ2, OCIAD2, OGDH, OLA1, OMA1, OPTN, ORC3, ORC4, ORMDL2, OST4, OSTC, OSTF1, OSTM1, OXA1L, OXCT1, P2RX5, P4HB, PA2G4, PAFAH1B3, PAICS, PANK2, PAPSS1, PARK7, PARP1, PARP12, PARP16, PARP4, PARP9, PARVB, PATL2, PCED1B, PCID2, PCK2, PCMT1, PCNA, PDAP1, PDCD10, PDCD2, PDCD5, PDCD6, PDE6D, PDHA1, PDIA3, PDIA4, PDIA6, PDLIM1, PDLIM2, PDS5A, PDXK, PEA15, PEF1, PEPD, PFDN1, PFDN4, PFKL, PFKP, PFN1, PGAM1, PGAM5, PGD, PGLS, PHB1, PHF11, PHPT1, PI4K2B, PIGK, PIGP, PIGY, PIK3AP1, PIM1, PIN1, PIP4K2A, PITPNA, PITPNB, PKM, PLAAT4, PLAC8, PLEK, PLEKHF2, PLEKHJ1, PLGRKT, PLPBP, PLPP5, PLSCR1, PLSCR3, PMAIP1, PMVK, PNKD, PNP, POC1B, POLD2, POLD4, POLR2E, POLR2F, POLR2G, POLR2H, POLR2L, POMGNT1, POMP, PPA1, PPA2, PPIA, PPIB, PPID, PPIE, PPIH, PPIL3, PPM1G, PPP1CA, PPP1CC, PPP1R14B, PPP1R7, PPP2CB, PPP2R5D, PPP3CB, PPT1, PRAF2, PRCP, PRDM1, PRDX1, PRDX3, PRDX4, PRDX5, PRDX6, PREB, PRELID1, PRF1, PRKACA, PRKAG1, PRMT1, PRMT5, PRPS2, PRPSAP1, PRR13, PRR5, PRR5L, PRSS23, PSAP, PSENEN, PSMA2, PSMA3, PSMA4, PSMA5, PSMA6, PSMA7, PSMB1, PSMB10, PSMB6, PSMC4, PSMC5, PSMD1, PSMD13, PSMD14, PSMD2, PSMD4, PSMD8, PSMD9, PSME1, PSME2, PSME3IP1, PSMF1, PSMG1, PSMG4, PTEN, PTGER2, PTGES2, PTMS, PTP4A2, PTPA, PTPN18, PTPN2, PTPN22, PTPN9, PTPRC, PTPRCAP, PTTG1, PYCARD, PYCR2, PYHIN1, QDPR, QTRT1, RAB10, RAB11A, RAB27A, RAB29, RAB37, RAB4B, RAB5B, RAC2, RAD51C, RALB, RALBP1, RALY, RANBP1, RANGRF, RB1, RBBP7, RBCK1, RBIS, RBX1, RCC1, RDH11, REC8, RECQL, REEP5, REPIN1, RER1, REXO2, RFC4, RFXANK, RGS19, RGS3, RHOA, RHOB, RHOC, RHOT1, RIGI, RINL, RNASEH2B, RNASEH2C, RNASEK, RNF167, RNF181, RNF187, RNF213, RNF31, RNPEP, ROMO1, RPA1, RPA2, RPA3, RPL22L1, RPL26, RPL26L1, RPL36AL, RPN1, RPN2, RPS10-NUDT3, RPS24, RPS27L, RPS6KA1, RPS6KA4, RPUSD3, RRAGC, RRAS, RRM2, RSAD2, RSU1, RTF2, RTN3, RUVBL1, RUVBL2, RWDD1, S100A10, S100A11, S100A4, S100A6, SAE1, SAMD3, SAMD9, SAMD9L, SAMHD1, SARNP, SCP2, SDF2L1, SDHAF3, SDHC, SDHD, SEC11A, SEC11C, SEC13, SEC31A, SEC61A1, SEC61B, SEC61G, SEL1L3, SELENOF, SELENOH, SELENOS, SELL, SELPLG, SEM1, SEPTIN2, SEPTIN7, SERF2, SERGEF, SERPINA1, SERPINB1, SERPINB6, SET, SETD3, SF3A3, SFT2D1, SH2D3C, SH3BGRL, SH3BGRL3, SH3BP1, SH3BP5, SHFL, SHISA5, SHMT2, SIGMAR1, SIRPG, SIRT2, SIT1, SKA2, SKIC8, SKP1, SLA2, SLAMF6, SLAMF7, SLC25A11, SLC25A20, SLC25A46, SLC25A5, SLC35A4, SLC35B2, SLC35D2, SLC38A10, SLC39A1, SLC39A8, SLC40A1, SLC46A3, SLC50A1, SLC66A3, SLX9, SMIM11, SMIM20, SMIM29, SMIM30, SMS, SNAP23, SNAP29, SNAPIN, SNF8, SNRNP25, SNRPC, SNRPD2, SNRPD3, SNRPN, SNX1, SNX15, SNX17, SNX3, SNX32, SNX5, SNX6, SOCS2, SOD1, SP100, SP110, SP140, SPAG7, SPATS2L, SPCS1, SPCS2, SPG21, SPI1, SPN, SPON2, SQOR, SRF, SRI, SRM, SRP14, SSBP1, SSBP4, SSNA1, SSR1, SSR3, SSRP1, ST6GAL1, STARD3NL, STAT1, STAT2, STIP1, STK16, STMN1, STN1, STOM, STOML2, STRADB, STT3A, STX10, STX8, SUB1, SUCLG1, SUCLG2, SUGT1, SUMO2, SUPT4H1, SUZ12, SYNGR2, SYTL3, TADA3, TAF10, TAF12, TAGLN2, TALDO1, TAPBPL, TARS1, TATDN1, TAX1BP3, TBCA, TBCB, TBX21, TCEA1, TCEA3, TCEAL8, TCL1A, TCTA, TESC, TEX264, TFDP1, THAP4, THEMIS, THOC6, THOC7, TIGIT, TIMM13, TIMM8B, TIMMDC1, TIMP1, TKFC, TM7SF3, TMBIM4, TMED10, TMED2, TMED3, TMED9, TMEM101, TMEM106C, TMEM123, TMEM126B, TMEM141, TMEM147, TMEM14B, TMEM160, TMEM205, TMEM208, TMEM218, TMEM230, TMEM250, TMEM256, TMEM258, TMEM35B, TMEM59, TMOD3, TMSB10, TMX1, TMX2, TNFSF10, TNFSF12, TOMM5, TOR1A, TOR2A, TOR3A, TPM3, TPP1, TPRKB, TPST2, TRADD, TRAFD1, TRAK2, TRANK1, TRAPPC1, TRAPPC3, TRAPPC5, TREX1, TRIM14, TRIM22, TRIM25, TRIM35, TRIM69, TRMT112, TRPV2, TSC22D4, TSEN15, TSLIG1, TSPAN17, TSPAN31, TSR3, TTC1, TTC38, TUBA1B, TWF2, TXN, TXN2, TXNDC12, TXNDC15, TXNDC17, TXNDC5, TXNL1, TXNL4A, TYMP, TYROBP, UBA3, UBA5, UBB, UBE2E1, UBE2J1, UBE2L3, UBE2L6, UBE2V1, UBE2V2, UBL5, UBL7, UBQLN2, UBR7, UCHL3, UCHL5, UCP2, UFC1, UFD1, UGCG, UGP2, UNC45A, UNC50, UNC93B1, UPP1, UQCC2, UQCR10, UQCR11, UQCRB, UQCRC1, UQCRH, UQCRQ, UROD, USB1, USO1, USP18, VAMP4, VAMP5, VAMP8, VASP, VAT1, VDAC1, VDAC3, VIM, VKORC1, VMP1, VPS26B, VPS26C, VPS29, VPS35, VPS35L, VPS36, VPS72, VTI1B, WARS1, WASHC3, WBP1L, WDR1, WDR77, WDR83OS, WRNIP1, XAF1, XBP1, XPOT, XRCC1, XRCC5, XTBD1, YARS1, YBX3, YIF1A, YIF1B, YIPF1, YWHAE, YWHAH, YWHAQ, ZBP1, ZCRB1, ZDHHC2, ZFAND1, ZMAT5, ZNF277, ZNF512, ZNF524, ZNF585A, ZNF688, ZNHIT1, ZSWIM7, ZYX

Column: pone.0141171.s004.xls-Genes_UP_mRNA-Unnamed_24
Genes (179): ACP5, ADA, APOBEC3C, ATP6V1D, BEX3, BST2, CARD16, CASP1, CCDC85B, CD38, CD79B, CD8B2, CDK2AP2, CDK4, CHI3L2, CHMP5, CHST12, CISH, CKS2, CLPTM1L, CMC1, CMPK2, COA3, COPB2, CRELD2, CXXC5, DCTPP1, DDX60, DPY30, DRAP1, DTX3L, DYNLL1, EAF2, ECH1, EIF2AK2, ENO3, EPSTI1, ERGIC2, EXOSC5, FABP5, FBXO6, FKBP2, GALM, GBP1, GPR171, GZMA, GZMK, H1-2, HAPLN3, HBG2, HELZ2, HERC5, HERC6, HLA-A, HLA-DRB1, HM13, HSH2D, ICAM2, IDH2, IFI27, IFI35, IFI44, IFI44L, IFI6, IFIT1, IFIT3, IFITM1, IFITM3, IGLL5, IMMP1L, IRF7, ISG15, ISG20, ITM2C, JCHAIN, JPT1, LAG3, LAMP3, LAP3, LGALS3BP, LGALS9, LMAN1, LMAN2, LPAR6, LY6E, MCM4, MLEC, MRPS34, MT1F, MT2A, MX1, MX2, MYCBP, MYO15B, MZB1, NAA38, NDUFB6, NDUFS6, NDUFS7, NIT2, NKG7, NOP10, NPDC1, NT5C3A, NUDT2, OAS1, OAS2, OAS3, OASL, PARP12, PARP9, PATL2, PDLIM1, PGGHG, PHPT1, PLPP5, PLSCR1, PMAIP1, PRDX4, PRPS2, PSMA5, PSME2, PTGER2, PTTG1, RAB10, REC8, RGS1, RIGI, ROMO1, RPS4Y1, RRM2, RSAD2, SAMD9L, SDF2L1, SEC11C, SELENOH, SEM1, SFT2D1, SIT1, SKA2, SLAMF7, SLC25A11, SLC25A20, SOCS2, SOCS3, SP140, SPATS2L, SPCS2, SSR3, STAT1, STAT2, STT3A, TAPBPL, TCIRG1, TCL1A, TIGIT, TMEM208, TMEM250, TMEM259, TMEM35B, TNFSF10, TRADD, TRIM14, TRIM22, TRIM69, TRMT112, TXNDC15, TXNDC17, TXNDC5, TXNRD2, TYMP, UBE2L6, UBE2S, UNC93B1, USP18, WARS1, YIF1A, ZBP1, ZCRB1

Column: pone.0141171.s004.xls-Genes_UP_mRNA-Unnamed_25
Genes (148): ABHD17A, ACP5, ANTKMT, APOBEC3C, APOBEC3G, BATF, C12orf75, CD38, CD74, CD79B, CD8A, CD8B, CD8B2, CENPK, CHI3L2, CHST12, CKS2, CLPTM1L, CMC1, CMPK2, COMMD3, CRELD2, CST7, CTSW, CXXC5, DCPS, DHFR, DNAJB11, DNAJC1, DUSP1, DUSP2, DYNLL1, EAF2, ENO3, ERGIC2, FABP5, FBXO6, FCRL3, FCRL6, FGFBP2, FKBP11, FKBP2, GBP5, GMPPA, GNLY, GSTM1, GZMA, GZMH, GZMK, GZMM, H1-2, H2AX, HBA1, HBG2, HELZ2, HLA-A, HLA-F, HOPX, HSP90B1, IDH2, IFI27, IFI35, IFI44, IFI44L, IFI6, IFT25, IGLL5, IRF7, ISG15, ISG20, ISOC2, ITM2C, JCHAIN, KLRD1, KLRG1, LAG3, LAMP3, LAP3, LGALS3, LMAN1, LYAR, MAN1A1, MAP3K8, MCM4, MCM5, METRN, MIF, MLEC, MRPS18C, MX1, MYCBP, MYDGF, MZB1, NAA38, NDUFB6, NKG7, NME1, NME1-NME2, NQO2, NUDT2, OASL, P2RX5, PATL2, PDIA4, PDLIM1, PHPT1, PLEK, PLPP5, PLSCR1, PMAIP1, PPIB, PRDX4, PREB, PRSS23, PSMA5, PTMS, PTTG1, RHOB, RNASEH2C, ROMO1, RRM2, SDF2L1, SEC11C, SELENOH, SH2D1A, SKA2, SLAMF7, SLC25A20, SNRNP25, SPATS2L, SPCS2, SSR3, STT3A, SUB1, TCL1A, TIGIT, TIMM10, TMEM208, TPST2, TRIM69, TXNDC15, TXNDC17, TXNDC5, TXNRD2, UBE2J1, UBE2S, USP18, YBEY
